Gene lists read by software from the paper's tables and supplementary files (Rummagene). Names were converted to human gene symbols, whatever the organism studied; row order is not kept.

Genes (12): BTNL2, CARD11, CNTF, IFNAR2, IFNG, IL2RA, JAK2, LACC1, LNPEP, LPXN, PEX13, SLC22A5
Column: izy326.nxml--Comparison
Caption: comparison IBD (CD and UC) vs healthy controls yielded significant results for 13 antibodies (**Table 2**)  Antibodies and Corresponding Proteins With Differential Abundance in Patients With IBD and Subtypes of the Disease Compared With Controls, Identified by Univariate AnalysesIBD-CTRLIL2RALACC1LNPEPCNTFLPXNBTNL2IFNAR2CARD11JAK2PEX13SLC22A5IFNGCD-CTRLSAAUC-CTRL

Genes (32): APEH, BAD, CCL2, DAP, DEMA1, ENTR1, EPO, ERRFI1, GPR183, ICOSLG, IFNAR1, IFNAR2, IFNGR2, IKZF3, IL10, IL1R1, IL27, KIF21B, LILRB4, LSP1, PIGR, PTGER4, PTPN22, RNASET2, S100A12, SLC10A4, SLC11A1, STAT5A, TNC, TNFRSF9, TUBD1, ZFP90
Column: izy326_suppl_supplementary_material.docx-0-Gene
Caption: proteins, corresponding to 104 of the 163 IBD risk loci, which are listed in **Supplementary Table 1**  Click here for additional data file

Genes (32): APEH, BAD, CCL2, DAP, DEMA1, ENTR1, EPO, ERRFI1, GPR183, IFNAR1, IFNAR2, IFNGR2, IKZF3, IL10, IL1R1, IL27, KIF21B, LILRB4, LSP1, PIGR, PTGER4, PTPN22, RNASET2, S100A12, SLC10A4, SLC11A1, STAT5A, TNC, TNFRSF9, TUBD1, UBQLN4, ZFP90
Column: izy326_suppl_supplementary_material.docx-0-ENSG_ID
Caption: proteins, corresponding to 104 of the 163 IBD risk loci, which are listed in **Supplementary Table 1**  Click here for additional data file

Genes (30): APEH, ATRIP, CAMP, CD40, CTSW, CXCR1, CXCR2, DBP, ERAP2, HCK, IKZF1, IL15RA, IL18RAP, IL20, IL3, MAML2, MTMR3, NDUFAF3, OSM, PAPOLG, PEX13, PHACTR2, PLCL1, PRDM1, RFTN2, RNF186, RPS6KA4, SLC11A1, TAGAP, UQCC1
Column: izy326_suppl_supplementary_material.docx-1-Gene
Caption: proteins, corresponding to 104 of the 163 IBD risk loci, which are listed in **Supplementary Table 1**  Click here for additional data file

Genes (30): APEH, CAMP, CD40, CTSW, CXCR1, CXCR2, DBP, ERAP2, HCK, IKZF1, IL15RA, IL18RAP, IL20, IL3, MAML2, MTMR3, NDUFAF3, OSM, PAPOLG, PEX13, PHACTR2, PLCL1, PRDM1, RFTN2, RNF186, RPS6KA4, SLC11A1, TAGAP, UQCC1, ZFP36L1
Column: izy326_suppl_supplementary_material.docx-1-ENSG_ID
Caption: proteins, corresponding to 104 of the 163 IBD risk loci, which are listed in **Supplementary Table 1**  Click here for additional data file

Genes (32): ARHGAP30, ATF4, BLTP1, BORCS5, BTNL2, CCNY, CPEB4, CSF2, DALRD3, FBXW12, GRB7, IL21, IZUMO1, JRKL, MANBA, NDUFAF1, PROCR, RASGRP1, RPS6KB1, RUFY4, SLC22A4, SPRED2, ST7, TAB1, TAGAP, TNIP1, TPPP, TRAF3IP2, TRAIP, TRPT1, TTC33, UBLCP1
Column: izy326_suppl_supplementary_material.docx-2-Gene
Caption: proteins, corresponding to 104 of the 163 IBD risk loci, which are listed in **Supplementary Table 1**  Click here for additional data file

Genes (33): ARHGAP30, ATF4, BLTP1, BORCS5, BTNL2, CCNY, CPEB4, CSF2, DALRD3, FBXW12, GRB7, IL21, IZUMO1, JRKL, MANBA, NDUFAF1, PROCR, QARS1, RASGRP1, RPS6KB1, RUFY4, SLC22A4, SPRED2, ST7, TAB1, TAGAP, TNIP1, TPPP, TRAF3IP2, TRAIP, TRPT1, TTC33, UBLCP1
Column: izy326_suppl_supplementary_material.docx-2-ENSG_ID
Caption: proteins, corresponding to 104 of the 163 IBD risk loci, which are listed in **Supplementary Table 1**  Click here for additional data file

Genes (39): ACSL6, ADCY7, BORCS5, BSN, C3orf62, CD5, CD6, CELSR3, CEP250, CRTC3, CXCR5, CYLD, DAG1, DLD, ERAP1, F11R, GPX1, IL12B, IL13, IL31RA, IL4, IP6K1, ITPKA, LACC1, LNPEP, LPXN, NDUFAF1, NOD2, NUSAP1, PSMB9, RFTN2, RMI2, SLAMF7, SLC22A5, SNX32, SPRED1, STARD3, TXK, ZGPAT
Column: izy326_suppl_supplementary_material.docx-3-Gene; izy326_suppl_supplementary_material.docx-3-ENSG_ID
Caption: proteins, corresponding to 104 of the 163 IBD risk loci, which are listed in **Supplementary Table 1**  Click here for additional data file

Genes (37): ATRIP, C1orf53, CNTF, CREB5, CSF2, CTDSP1, CXCL6, CXCL8, EPO, GNA12, IL10RB, IL12B, IL19, IL1R1, IL21, IL2RA, IZUMO1, LAMB2, NKX2-3, NLRP2, NOS2, PFKFB4, PLCL1, PLTP, PSORS1C1, RABEP2, RASGRP1, REV3L, RORC, RPS6KA2, SPHK2, TNFRSF9, TRIB1, TTYH3, UCN, VDR, ZGPAT
Column: izy326_suppl_supplementary_material.docx-4-Gene
Caption: proteins, corresponding to 104 of the 163 IBD risk loci, which are listed in **Supplementary Table 1**  Click here for additional data file

Genes (39): C1orf53, CNTF, CREB5, CSF2, CTDSP1, CXCL6, CXCL8, EPO, GNA12, IL10RB, IL12B, IL19, IL1R1, IL21, IL2RA, IZUMO1, LAMB2, MUC19, NKX2-3, NLRP2, NOS2, PFKFB4, PLCL1, PLTP, PSORS1C1, RABEP2, RASGRP1, REV3L, RORC, RPS6KA2, SPHK2, TNFRSF6B, TNFRSF9, TRIB1, TTYH3, UBE2L3, UCN, VDR, ZGPAT
Column: izy326_suppl_supplementary_material.docx-4-ENSG_ID
Caption: proteins, corresponding to 104 of the 163 IBD risk loci, which are listed in **Supplementary Table 1**  Click here for additional data file

Genes (35): ADCY3, ARPC2, C1orf53, C3orf62, CARD11, CD226, CREB5, CTSZ, CYLD, DCLRE1B, DLD, FLRT1, GSDMB, IFNG, IL10, IL18RAP, IL22, IRF1, IRGM, ITGAL, LAMB2, MANBA, MLH3, NFIL3, NLRP7, RABEP2, RASSF5, RIT1, SLAMF1, SLC11A1, SLC22A5, SLC2A4RG, TRAF3IP2, TRIB1, UCN
Column: izy326_suppl_supplementary_material.docx-5-Gene
Caption: proteins, corresponding to 104 of the 163 IBD risk loci, which are listed in **Supplementary Table 1**  Click here for additional data file

Genes (36): ADCY3, ARPC2, C1orf53, C3orf62, CARD11, CD226, CREB5, CTSZ, CYLD, DCLRE1B, DLD, FLRT1, GSDMB, IFNG, IL10, IL18RAP, IL22, IRF1, IRGM, ITGAL, LAMB2, MANBA, MLH3, MUC19, NFIL3, NLRP7, RABEP2, RASSF5, RIT1, SLAMF1, SLC11A1, SLC22A5, SLC2A4RG, TRAF3IP2, TRIB1, UCN
Column: izy326_suppl_supplementary_material.docx-5-ENSG_ID
Caption: proteins, corresponding to 104 of the 163 IBD risk loci, which are listed in **Supplementary Table 1**  Click here for additional data file

Genes (40): ADCY3, ARIH2, C1orf53, CD48, CD6, CREB5, CSF2, CTDSP1, CXCL6, CXCL8, FADS1, FASLG, FCGR3A, FLRT1, GNA12, GRB7, IL12RB2, IL21, IL2RA, INPP5E, IPMK, JAZF1, LSP1, MANBA, NLRP7, NOD2, NUPR1, PRKCB, RASGRP1, REV3L, RIT1, RPS6KA2, SLAMF7, SMURF1, SPHK2, SPRY4, STARD3, TAB1, TNNI2, ZGPAT
Column: izy326_suppl_supplementary_material.docx-6-Gene
Caption: proteins, corresponding to 104 of the 163 IBD risk loci, which are listed in **Supplementary Table 1**  Click here for additional data file

Genes (41): ADCY3, ARIH2, C1orf53, CD48, CD6, CREB5, CSF2, CTDSP1, CXCL6, CXCL8, FADS1, FASLG, FCGR3A, FLRT1, GNA12, GRB7, IL12RB2, IL21, IL2RA, INPP5E, IPMK, JAZF1, LSP1, MANBA, NLRP7, NOD2, NUPR1, PRKCB, RASGRP1, REV3L, RIT1, RORC, RPS6KA2, SLAMF7, SMURF1, SPHK2, SPRY4, STARD3, TAB1, TNNI2, ZGPAT
Column: izy326_suppl_supplementary_material.docx-6-ENSG_ID
Caption: proteins, corresponding to 104 of the 163 IBD risk loci, which are listed in **Supplementary Table 1**  Click here for additional data file

Genes (37): BTNL2, C1orf53, CARD11, CARD9, CD5, CEBPB, CYLD, DAG1, DBP, FLRT1, GPR35, GPX4, IFNAR1, IL19, IL23R, IP6K1, JAK2, JRKL, LACC1, LPXN, MLH3, MTMR3, PEX13, PLTP, RASSF5, RPS6KB1, SANBR, SLAMF7, SPRED1, SPRY4, STAT3, TSPAN33, TTYH3, UBQLN4, UCN, VDR, ZPBP
Column: izy326_suppl_supplementary_material.docx-7-Gene
Caption: proteins, corresponding to 104 of the 163 IBD risk loci, which are listed in **Supplementary Table 1**  Click here for additional data file

Genes (38): BTNL2, C1orf53, CARD11, CARD9, CD5, CEBPB, CYLD, DAG1, DBP, FLRT1, GPR35, GPX4, HLA-C, IFNAR1, IL19, IL23R, IP6K1, JAK2, JRKL, LACC1, LPXN, MLH3, MTMR3, PEX13, PLTP, RASSF5, RPS6KB1, SANBR, SLAMF7, SPRED1, SPRY4, STAT3, TSPAN33, TTYH3, UBQLN4, UCN, VDR, ZPBP
Column: izy326_suppl_supplementary_material.docx-7-ENSG_ID
Caption: proteins, corresponding to 104 of the 163 IBD risk loci, which are listed in **Supplementary Table 1**  Click here for additional data file

Genes (28): ATF4, BAD, BLTP1, CARD9, CCL11, CCL24, CEBPB, CELSR3, CRP, CTDSP1, CYBB, FCGR2B, GPR35, IFNG, IL10, IL26, IRF1, LTF, LYZ, MPO, PAPOLG, S100A9, SLC22A5, SLC2A4RG, SLPI, TNFRSF4, TXK, YDJC
Column: izy326_suppl_supplementary_material.docx-8-Gene
Caption: proteins, corresponding to 104 of the 163 IBD risk loci, which are listed in **Supplementary Table 1**  Click here for additional data file

Genes (30): ATF4, BAD, BLTP1, CARD9, CCL11, CCL24, CEBPB, CELSR3, CRP, CTDSP1, CYBB, FCGR2B, GPR35, IFNG, IL10, IL26, IRF1, LTF, LYZ, MPO, MUC19, PAPOLG, S100A9, SLC22A5, SLC2A4RG, SLPI, TNFRSF4, TXK, UBE2L3, YDJC
Column: izy326_suppl_supplementary_material.docx-8-ENSG_ID
Caption: proteins, corresponding to 104 of the 163 IBD risk loci, which are listed in **Supplementary Table 1**  Click here for additional data file

Genes (13): BTNL2, CARD11, CNTF, CREB1, IFNAR2, IFNG, IL2RA, JAK2, LACC1, LNPEP, LPXN, PEX13, SLC22A5
Column: izy326_suppl_supplementary_material.docx-9-Gene
Caption: proteins, corresponding to 104 of the 163 IBD risk loci, which are listed in **Supplementary Table 1**  Click here for additional data file

Genes (139): ACSL6, ADCY3, ADCY7, APEH, ARHGAP30, ARIH2, ARPC2, ATRIP, BLTP1, BORCS5, BSN, BTNL2, C1orf53, C3orf62, CARD11, CARD9, CCNY, CD226, CD40, CD48, CD5, CD6, CEBPB, CELSR3, CEP250, CNTF, CPEB4, CREB5, CRTC3, CTDSP1, CXCL6, CXCR1, CXCR5, CYLD, DAG1, DBP, DEMA1, DLD, EPO, ERAP2, ERRFI1, F11R, FBXW12, FLRT1, GNA12, GPR183, GPR35, GPX4, GRB7, GSDMB, HCK, IFNAR1, IFNAR2, IFNG, IFNGR2, IKZF1, IKZF3, IL10, IL10RB, IL13, IL15RA, IL19, IL1R1, IL23R, IL26, IL2RA, IL3, IL31RA, IL4, IP6K1, IPMK, ITPKA, JAK2, JAZF1, KIF21B, LACC1, LAMB2, LILRB4, LNPEP, LPXN, LSP1, MAML2, MANBA, MLH3, MTMR3, NDUFAF1, NFIL3, NKX2-3, NLRP7, NOD2, NUPR1, NUSAP1, PAPOLG, PEX13, PFKFB4, PHACTR2, PIGR, PLCL1, PLTP, PROCR, PSMB9, PSORS1C1, RABEP2, RASGRP1, REV3L, RIT1, RMI2, RNF186, RORC, RPS6KA2, RPS6KB1, SLAMF1, SLAMF7, SLC11A1, SLC22A4, SLC22A5, SNX32, SPRED1, ST7, STARD3, STAT3, TAB1, TAGAP, TNFRSF9, TNIP1, TNNI2, TRAF3IP2, TRAIP, TRIB1, TSPAN33, TTYH3, TXK, UBE2L3, UBQLN4, UCN, UQCC1, VDR, ZGPAT, ZPBP
Column: izy326_suppl_supplementary_material.docx-10-Gene
Caption: proteins, corresponding to 104 of the 163 IBD risk loci, which are listed in **Supplementary Table 1**  Click here for additional data file

Paper: PMC6327232
